Paper: PMC2780454
Source: Rummagene, which extracts columns of genes from supplementary tables. Genes are given as human symbols even where the study used another organism, and not in the table's order.

Column: 1741-7015-7-68.nxml--Gene_Symbol
Caption: regulated by STAT1 in the same manner (either up- or down-regulated). This analysis identified **2**  Enzymes co-regulated at the gene and protein level by Signal Transducer and Activator of Transcription 1 (STAT1)ALDH1A1ALDH2ALDOAENO1ENO2ENO3GAPDHGPILDHALDHAL6BLDHBPGAM1PGK1PGM1PKM2TPI1ATP5A1ATP5OATP5BCOX4I1SDHAMDH2
Genes (22): ALDH1A1, ALDH2, ALDOA, ATP5F1A, ATP5F1B, ATP5PO, COX4I1, ENO1, ENO2, ENO3, GAPDH, GPI, LDHA, LDHAL6B, LDHB, MDH2, PGAM1, PGK1, PGM1, PKM, SDHA, TPI1

Column: 1741-7015-7-68-S2.xls-Supplemental_Table_2-Gene_Symbol
Caption: Activator of Transcription 1-dependent molecules and functions. (B) Expressional clustering of differentially expressed genes (9**2**)  Additional file 2Table S2 - Proteins differentially expressed between untreated SCC61 Signal Transducer and Activator of Transcription 1 (STAT1) wild-type (WT) and knockdown (KD) tumours. UniProt ID = Universal Protein Resource ID; GG = glycolysis/gluconeogenesis; OP = oxidative phosphorylation; CC = citrate cycle; expression values for duplicated SCC61 KD/C and WT/control (C) samples are log2-transformed total ion currents (TIC) normalized to the mean TIC across each protein  Click here for file
Genes (263): ACTA1, ACTA2, ACTB, ACTN1, ACTN2, ACTN3, ACTN4, ACTR3, ACVR1C, ADGRF4, AK1, AKAP9, ALB, ALDH1A1, ALDH2, ALDOA, ALDOC, ANK2, ANXA1, ANXA2, ANXA5, ANXA6, ANXA8L1, AQP11, ARF1, ATCAY, ATP2A1, ATP5F1A, ATP5F1B, BBS2, BGN, BMP2K, C3, CALML5, CAPZA1, CAPZB, CASQ1, CBR1, CBR3, CCT4, CCT5, CEACAM1, CFL1, CHD2, CKB, CKM, CLDN10, CLTC, COL12A1, CORO1A, CSTB, CTCFL, CTIF, CTSD, DDOST, DES, DIP2C, DLL1, DSC1, DSC2, DSC3, DSCAML1, DSG1, DSG3, DSP, EEF1A1, EEF1D, EEF1G, EEF2, EIF3F, EIF4A1, ENO1, ENO2, ENO3, EPPK1, EVI2B, EXTL3, EZR, FABP4, FABP5, FLNA, FN1, FSCN1, GAPDH, GDI2, GFAP, GGH, GMIP, GPI, GSTP1, H2AC18, H2AC8, H2AZ1, HADHB, HBB, HFE, HNRNPA2B1, HNRNPH1, HNRNPL, HOXA4, HPX, HSP90AA1, HSP90AB1, HSPA1B, HSPA1L, HSPA2, HSPA5, HSPA6, HSPA8, HSPB1, HTR1E, HYOU1, INA, IQGAP1, JUP, KIF14, KPNB1, KRT1, KRT10, KRT13, KRT14, KRT16, KRT17, KRT2, KRT3, KRT4, KRT5, KRT6A, KRT6B, KRT84, KRT9, KRTDAP, LCP1, LDHA, LDHAL6B, LDHB, LGALS3, LGALS7B, LMNA, MB, MDH2, MIPOL1, MMP13, MRRF, MYBBP1A, MYBPC1, MYBPC2, MYH1, MYH11, MYH13, MYH2, MYH3, MYH4, MYH6, MYH9, MYL1, MYL6, MYOM1, MYOZ1, NCOA4, NEB, NIBAN2, NOL7, NONO, NPEPPS, P4HB, PAK5, PARP2, PDIA3, PDZD2, PGAM1, PGK1, PGM1, PHB2, PKM, PKP1, PKP3, PLEC, PLS3, PML, POLR2B, POSTN, PPIA, PPL, PPP1CA, PRDX1, PRDX4, PRPH, PSMD13, PTBP1, PUDP, PYGB, PYGL, PYGM, RAB10, RAB3IP, RAB7A, RAD51AP1, RDH12, RPLP1, RPSA, RTN4, S100A11, S100A6, S100A7, S100A8, S100A9, SCN2A, SDCBP, SDHA, SEC14L1, SENP6, SERPINB12, SERPINB13, SERPINB3, SERPINB5, SERPINH1, SET, SFN, SFRP1, SLC25A4, SLC25A5, SNX6, SOX6, SPINK5, SPTBN5, SRSF3, SSR4, STARD10, SYTL5, TAGLN2, TAS1R1, TM7SF2, TNC, TNNC2, TNNT3, TOLLIP, TPI1, TPM1, TPM2, TPM3, TPP1, TRIM16, TRIM29, TUBA1A, TUBA4A, TUBB, TUBB1, TUBB4B, TXN, TYMP, UBA1, USP9X, VAT1, VCL, VCP, VIM, VPS35, YWHAB, YWHAE, YWHAZ, ZBTB21, ZDHHC15

Column: 1741-7015-7-68-S3.xls-Supplemental_Table_3-Gene_Symbol
Caption: and OP pathways. We compiled differentially expressed genes and proteins (see Methods; Additional file **3**)  Additional file 3Table S3 - All differentially expressed genes and proteins associated with energy metabolism from pair-wise comparisons of Signal Transducer and Activator of Transcription 1 (STAT1) wild-type and knockdown tumours for untreated and irradiated conditions. GG = glycolysis/gluconeogenesis; OP = oxidative phosphorylation; CC = citrate cycle; Probe Set/UniProt ID = Affymetrix probe set/Universal Protein Resource ID; expression values are raw signal intensities for genes or total ion currents for proteins  Click here for file
Genes (127): ACLY, ACO1, ACO2, ACSL1, ACSL3, ACSM5, ADH5, ADH7, AKR1A1, ALDH1A1, ALDH2, ALDH3A2, ALDH7A1, ALDH9A1, ALDOA, ALDOC, ATP12A, ATP5F1A, ATP5F1B, ATP5F1C, ATP5F1D, ATP5MC1, ATP5MC2, ATP5ME, ATP5MF, ATP5MG, ATP5PB, ATP5PD, ATP5PO, ATP6AP1, ATP6V0A2, ATP6V0B, ATP6V0E1, ATP6V0E2, ATP6V1A, ATP6V1B2, ATP6V1C1, ATP6V1D, ATP6V1E1, ATP6V1H, CARMIL1, COX17, COX4I1, COX5A, COX6A1, COX6B1, COX6C, COX7A2, COX7B, COX7C, COX8A, COXFA4, CS, CYC1, DLAT, DLD, DLST, ENO1, ENO2, ENO3, FH, GAPDH, GCK, GPI, HK2, IDH1, IDH3A, IDH3B, IDH3G, LDHA, LDHAL6B, LDHB, MDH1, MDH2, MT-CO2, NDUFA1, NDUFA12, NDUFA13, NDUFA2, NDUFA6, NDUFA8, NDUFA9, NDUFAB1, NDUFB10, NDUFB11, NDUFB3, NDUFB5, NDUFB9, NDUFC1, NDUFC2, NDUFS1, NDUFS2, NDUFS3, NDUFS4, NDUFS5, NDUFS7, NDUFV1, NDUFV2, OGDH, PC, PDHA1, PDHX, PFKP, PGAM1, PGK1, PGM1, PGM2, PGM3, PKM, PPA1, PPA2, RWDD2B, SDHA, SDHB, SDHD, SUCLA2, SUCLG1, SUCLG2, TPI1, UEVLD, UQCR10, UQCR11, UQCRC1, UQCRC2, UQCRFS1, UQCRH, UQCRQ

Column: 1741-7015-7-68-S1.xls-Supplemental_Table_1-GeneSymbol
Caption: Combined transcriptomic-proteomic analysis for identification of STAT**1**  Additional file 1Table S1 - Genes differentially expressed between untreated SCC61 Signal Transducer and Activator of Transcription 1 (STAT1) wild-type (WT) and knockdown (KD) tumours. Probe Set ID = Affymetrix probe set ID; GG = glycolysis/gluconeogenesis; OP = oxidative phosphorylation; CC = citrate cycle; expression values for duplicated SCC61 KD/control (C) and WT/C samples are log2-transformed signal intensities normalized to the mean signal intensity across each gene  Click here for file
Genes (87): ACSL3, ALDH18A1, ARFIP1, ARL6IP1, ATF1, ATP10D, ATP5F1B, ATP6V0B, BUB3, C1QBP, CENPF, CEPT1, CHCHD2, CKS2, CRYAB, DLD, DUX4, EDEM3, EI24, EIF2B1, EIF4B, ELF5, FETUB, GLOD4, GPR107, GSTP1, H2BC18, HAPLN4, HSP90AB1, IDE, IDH3A, IL36A, ITPR2, KCTD10, KDM3A, MALL, MFSD1, MIS12, MRPL21, MSMB, MSMO1, MTAP, MUC15, NDUFAB1, NUP98, ODC1, OS9, PDIA6, PIGN, PLEKHA1, PNO1, POGK, PPP6R3, PRKDC, RAB27B, RAB38, RASAL2, RDH12, RIF1, ROBO1, RPL18, RPTN, SESN3, SKIC3, SLC9A9, SPRR2B, SQLE, SREBF2, SRPRA, STOM, SURF4, TBC1D23, TGM3, TMEM14A, TRMT13, TSNAX, UBQLN1, UHMK1, UQCRC2, USP53, UTP4, VAMP8, VSNL1, WWTR1, ZHX1, ZNF148, ZNF436

Column: 1741-7015-7-68-S4.xls-Supplemental_Table_4-Gene_Symbol
Caption: that IR increases the expression of STAT1 and STAT1-dependent genes in several tumour types [**4**]  Additional file 4Table S4 - Differential expression of energy metabolic genes and proteins in response to ionizing radiation (IR) of Signal Transducer and Activator of Transcription 1 (STAT1) wild-type (WT) and knockdown (KD) tumours. GG = glycolysis/gluconeogenesis; OP = oxidative phosphorylation; CC = citrate cycle; (WT/IR)/(WT/C) = response of STAT1 WT tumour to IR; (KD/IR)/(KD/C) = response of STAT1 KD tumour to IR; WT/KD = ratio of WT IR response to KD IR response  Click here for file
Genes (107): ACLY, ACO1, ACO2, ACSL1, ACSL3, ADH7, AKR1A1, ALDH1A1, ALDH2, ALDH3A2, ALDH9A1, ALDOA, ALDOC, ATP12A, ATP5F1A, ATP5F1B, ATP5F1C, ATP5F1D, ATP5MC1, ATP5MC2, ATP5ME, ATP5MF, ATP5MG, ATP5PB, ATP5PD, ATP5PO, ATP6AP1, ATP6V0A2, ATP6V0B, ATP6V0E1, ATP6V1A, ATP6V1B2, ATP6V1C1, ATP6V1D, ATP6V1E1, ATP6V1H, COX17, COX4I1, COX5A, COX6A1, COX6B1, COX6C, COX7A2, COX7B, COX8A, COXFA4, CS, CYC1, DLAT, DLD, DLST, ENO1, ENO2, ENO3, FH, GAPDH, GCK, GPI, HK2, IDH1, IDH3A, IDH3B, LDHA, LDHAL6B, LDHB, MDH1, MDH2, NDUFA12, NDUFA13, NDUFA2, NDUFA9, NDUFAB1, NDUFB10, NDUFB11, NDUFB5, NDUFB9, NDUFC2, NDUFS1, NDUFS2, NDUFS3, NDUFS5, NDUFV1, NDUFV2, OGDH, PC, PDHX, PGAM1, PGK1, PGM1, PGM2, PKM, PPA1, RWDD2B, SDHA, SDHB, SDHD, SUCLA2, SUCLG1, SUCLG2, TPI1, UEVLD, UQCR11, UQCRC1, UQCRC2, UQCRFS1, UQCRH, UQCRQ
